Paper: PMC9009002
Source: Rummagene, which extracts columns of genes from supplementary tables. Genes are given as human symbols even where the study used another organism, and not in the table's order.

Column: 12885_2022_Article_9289.nxml--B
Caption: detailed relationship between SNCA and representative immune checkpoints in LUAD is shown in Table **1**  Mutual-exclusivity analysis between SNCA and multiple-immune checkpoints in LUADCD48TNFRSF14CD70TNFSF9TNFSF4TNFSF18CD274LGALS9VTCN1PVRCD86CD200ICOSLGHHLA2
Genes (14): CD200, CD274, CD48, CD70, CD86, HHLA2, ICOSLG, LGALS9, PVR, TNFRSF14, TNFSF18, TNFSF4, TNFSF9, VTCN1
